Gene lists read by software from the paper's tables and supplementary files (Rummagene). Names were converted to human gene symbols, whatever the organism studied; row order is not kept.

Genes (7): APC FYN MCPH1 NIN PRKCA RIPK1 SNW1
Column: v1.xml-Table_1-Gene

Paper: PMC4533929
